Paper: PMC10615370
Gene lists read by software from the paper's tables and supplementary files (Rummagene). Names were converted to human gene symbols, whatever the organism studied; row order is not kept.

Column: elife-81208.nxml--Protein_name
Caption: Array GS2000 (RayBiotech Life, Inc, Norcross, GA, USA) in accordance with the manufacturer’s instructions (**Table 2**)  Multiplex ELISA resultsTGFaCCL14CCL13CCL17CCL23CCL24PDGFBIL-7TNFbCXCL13CSF3IL-6CXCL11CCL19CCL20CCL5VEGFIL-10CXCL6CCL1CXCL12CXCL10CCL7IL-11
Genes (22): CCL1, CCL13, CCL14, CCL17, CCL19, CCL20, CCL23, CCL24, CCL5, CCL7, CSF3, CXCL10, CXCL11, CXCL12, CXCL13, CXCL6, IL10, IL11, IL6, IL7, PDGFB, VEGFA
